Source: Rummagene, which extracts columns of genes from supplementary tables. Genes are given as human symbols even where the study used another organism, and not in the table's order.

Genes (66): AGTR1 AREG BAMBI BMP2 BMP4 BMP7 CASP3 CCL16 CXCL6 CXCL8 EDN1 EGFR ETS1 FKBP1A FRS2 GDF6 GDF7 GREM1 GREM2 IFNE IL13 IL19 IL1A IL1B IL20 IL22 IL33 IL6 IL6R IL6ST INHBA INHBB ITGA2 JAK1 KITLG KLKB1 LBP LIFR MGST2 NAMPT NFKBIA NGF NRG1 PDCD4 PDE2A PIK3R1 PLCG1 PTGER4 RASL11B SMAD7 SPP1 TGFB2 TGFBR2 TLR2 TLR6 TLR9 TNFRSF11B TNFSF10 TNFSF11 TNFSF15 TNFSF18 TNFSF4 TNFSF8 TRAF3 VEGFC WNT5A
Column: elife-101702-supp1.docx-1-Gene

Paper: PMC11666244
